Paper: PMC4496889
Source: Rummagene, which extracts columns of genes from supplementary tables. Genes are given as human symbols even where the study used another organism, and not in the table's order.

Column: 12864_2015_1741_MOESM1_ESM.xlsx-Sheet1-Unnamed_1
Genes (231): ABI3, CYBC1, SLC15A3, REC8, HIKESHI, FLT3LG, PCED1B, DDX6, NAP1L1, BLOC1S5, ATP6V0C, FARSA, RPS6KB1, TNFRSF4, PKM, SLU7, PRMT5, CCAR2, GPATCH11, PLEKHG5, ADH5, CEP20, SH3GLB2, TRAF7, PARVG, PIM3, IRF7, PSMD3, COPS5, IPO11, TUBGCP2, TAF10, ZNF768, CIZ1, SPATS2, IRAK4, SULT1C2, SCAP, CLCN3, BTBD8, HMCES, COG7, POLR1A, CEBPB, KTN1, ZYX, TAF1L, PTPRC, KCNS3, TRA2B, LILRA6, FRG1, ARHGAP45, P2RY2, GNA15, BLTP3A, TACC3, BGN, NIN, ABCC10, KDELR1, DPYSL4, GNPDA2, RMDN1, SLF1, NOL8, LEMD2, IL17RA, CLPTM1, PRODH, GMIP, DGKD, UBR4, KIAA2013, PTOV1, CASD1, NACA, FOXS1, NUP160, CCAR1, CARD6, TFE3, PPP6R2, MAP2K2, JUND, EEF1E1, RDH13, HNRNPH1, TIMELESS, FMNL1, E2F4, RSL24D1, CETN1, RELT, UNC13D, FAM117A, PARP10, TOP3A, ALPK2, LGALS3BP, SCP2, MCRS1, PPP2R1A, IL3RA, ACAT1, ZBP1, DNAJB7, OAS2, HSD17B11, CSK, UBXN4, ZNF2, SLC10A4, CHCHD7, MRPS22, TIMP1, WDFY4, PSME4, HLX, DAAM1, ARAP1, MUC1, PSMA4, PRICKLE4, C3, GRK6, RGS18, RNMT, GDI1, ZSWIM6, RAD50, EXOSC3, POR, PFKL, SCYL1, TOM1, RPS8, EGLN1, RESF1, CEBPZ, UBA7, CCDC32, ARHGAP4, ADD3, KANSL1, NGDN, EIF3E, CARD19, TGM3, PPP2R5C, FHL3, DENND2B, CDC5L, EIF2S3, ITGB2, SMC6, MVP, UNC93B1, SERPING1, ALDOA, PKN1, ARID4A, GLT6D1, CERS4, CFAP410, GRAMD1A, PLA2G4B, LARP4, SART1, ARAF, GLOD4, HM13, PSMG2, LAMA5, BOP1, PPM1G, RSF1, MFAP1, DGKZ, MRPS2, UBE2K, CSF3R, KLF2, FNDC5, NUP88, ATP2A3, CDC40, IL4R, DENND4A, COPZ2, UBXN2A, ACTR6, PRPF38B, ARSG, CTSZ, IL18BP, SUN2, HELLS, TXNDC9, CDK9, LRCH4, KRR1, SBF1, GAB2, LIN37, IRF5, MCUB, MLLT6, LEO1, UBE3C, MEPCE, FAM50A, GPI, SRGAP2, RNF31, PAXX, MTA1, EHBP1L1, TINAGL1, IGHMBP2, TSC22D4, FLAD1, COQ3, SLC25A28, ZNF277, OGT, AMPD2, SNX14, MAPK3, RIPOR3, SMC4

Column: 12864_2015_1741_MOESM1_ESM.xlsx-Sheet1-Unnamed_3
Genes (169): RPS8, ZNF277, PPP2R1A, ZBP1, TUBGCP2, PSMG2, EHBP1L1, GNA15, TACC3, LEMD2, CHCHD7, CCAR1, CEBPZ, COG7, PKN1, GAB2, GGTA1, HNRNPH1, DDX6, GPATCH11, ARHGAP45, ALPK2, UBXN2A, TINAGL1, PTOV1, PSMA4, CDC40, PPM1G, NGDN, TAP1, EXOSC3, SLC15A3, CIZ1, FMNL1, KLF2, ABCC10, EGLN1, KIAA2013, ZYX, PARP10, GMIP, KDELR1, ARHGAP4, MCRS1, SLF1, ATP2A3, HSD17B11, MRPS22, KTN1, NOL8, REC8, TIMP1, NUP160, RMDN1, ATP6V0C, UBXN4, SH3GLB2, CARD6, EIF2S3, FLT3LG, SCYL1, CERS4, DGKZ, UNC93B1, P2RY2, IRF7, SBF1, IGHMBP2, IL4R, CTSZ, CASD1, MCUB, FOXS1, PLA2G4B, SMC4, POR, COPS5, MRPS2, ARID4A, RAD50, TRA2B, NAP1L1, SPATS2, CLCN3, OGT, VPS51, CSF3R, HELLS, CDK9, FLAD1, RIPOR3, UBA7, SERPING1, KANSL1, PPP6R2, FAM50A, HM13, WDFY4, CDC5L, FNDC5, SMC6, TNFRSF4, ZSWIM6, UNC13D, GNPDA2, DPYSL4, ACAT1, ABI3, FARSA, SNX14, CEBPB, LEO1, SRGAP2, RGS18, SCP2, SCAP, IL18BP, C3, PTPRC, TXNDC9, GDI1, MVP, CCAR2, KRR1, PRPF38B, OAS2, SF3B4, FRG1, DENND2B, SLC10A4, BOP1, EIF3E, ADD3, SUN2, RSF1, NIN, PRMT5, KCNS3, TNFRSF25, CLPTM1, RELT, ARAP1, E2F4, ITGB2, POLR1A, UBR4, ARAF, PSME4, SLC25A28, TIMELESS, SLU7, TFE3, BGN, IRF5, GRAMD1A, BLTP3A, RPS6KB2, CSK, ARSG, PFKL, MFAP1, HMCES, SART1, GPI, ADH5, GLOD4, EEF1E1, IRAK4, MAP2K2

Column: 12864_2015_1741_MOESM9_ESM.xlsx-Sheet1-Unnamed_1
Genes (379): MYLK, HPSE, MDN1, SAT1, GNG10, BTG3, ATP6V1C1, NXPE3, ASRGL1, SRPRB, B4GALT6, IL1R2, USP18, DYNC1LI2, H3-3A, SRGN, PLIN3, CD46, C1orf162, PLAUR, NFKBIA, NDEL1, MFAP1, MNDA, AP1S3, PRIMPOL, GADD45A, GPR84, LGALS8, ST8SIA4, FCGR1A, TNS2, ALPK1, RNF13, WWP1, CREM, POLB, CASP3, MED13L, HSPB6, SNX2, CD300LF, B4GALT5, PDSS1, CD55, CEACAM6, CLEC7A, CLEC2B, ASAP3, IL13RA1, CLDN3, WDFY1, CDA, LAPTM4A, BCL2L15, ZBP1, NTF4, AKAP13, IGSF6, PDCD1LG2, SDCBP, AK3, NUMB, FRZB, SORT1, RAB38, UBXN8, DNAAF4, C1orf54, RIGI, TFEC, STAM, STK17B, PLEK, LY96, IL15, DDX6, SSR1, RAMP2, CHMP5, ACSL4, PLEKHB2, SMURF2, ETV7, TLR4, PRPF18, SQOR, DENND11, TCN1, RAB26, KIF23, CCDC33, KDM7A, NRG1, F2RL2, CISD2, POGLUT1, FCGR3A, CD180, WTAP, INPP5E, SGMS1, SIRPB2, CLIP1, CDC16, DUSP5, CYP2E1, MORC3, HERC5, NIN, SPARC, SAMSN1, MTO1, RABGAP1L, GAB2, SIGLEC5, CAST, PGA3, AVIL, SLC71A2, ABI1, SKAP2, ARRDC3, INTS12, PLAC8, WDR26, CCNL1, ADGRE1, RSAD2, CLEC2D, EPSTI1, PAK1, S100A12, HNRNPLL, TPM1, PTPRJ, LAMP2, ABHD2, KBTBD7, CLEC4E, KLHL2, FES, ARRDC4, SH3GLB1, TMEM70, LRRC32, TXNIP, PDE4B, OPTN, ANXA4, LPAR6, H3C14, RASA2, INPP5F, IL18, ATRIP, COXFA4L3, SOD2, CD68, MCL1, CAPN3, PSMA6, CD9, C1QTNF12, STAT5B, MTHFS, MAPK14, LPCAT2, USP25, ATAD1, KYNU, PHF21A, RALB, MXD1, KIF26B, CAPZA2, DAPP1, KPNA2, B3GNT2, RHBDD1, IFIH1, ATP6V0E1, SLC25A28, ACSL1, PARP11, CXCL16, ANOS1, MAP1A, EGLN3, SPRY1, MS4A7, LONRF3, SLC40A1, GDF5, LAMTOR3, HLX, MCTP1, GPR160, EMB, EVI2A, LPIN2, SERPING1, FCHSD2, RANBP6, TRAFD1, KHNYN, GADD45B, ISG20, RNASEL, SH3BGRL, DNAJA1, IL15RA, VMP1, RNASE4, SLC5A5, PTPN12, NRP2, MSL3, RNF170, CASP1, USP15, TPM4, TNFAIP6, CYRIB, FGD4, ALDH2, ZNFX1, CCR1, HERC6, HNMT, CCRL2, MEMO1, TBC1D13, SDHAF2, KIAA0232, PPBP, VCAN, ENTPD5, CFLAR, GNG11, CITED2, BST2, GINM1, VPS54, LMO2, DAAM1, GLB1L, TLR2, PTGER4, TUT7, NFE2L2, SLC7A3, ETV6, AIG1, C4BPA, CASP14, TST, CD274, PXK, SLU7, TFPI, PRDX6, IL27, CEACAM4, OAS1, TGM1, FAM241A, CYTH4, PDXK, FGL2, JAK2, PF4, CXCL10, LYZ, ZFAND5, INSIG1, FRG1, SI, IFNAR2, TMEM154, FLT4, P2RY1, STAT2, VCPIP1, MRPS21, TEC, RETREG1, NUB1, CGAS, STX11, UPP1, TREM1, SMNDC1, SLPI, CD226, PHF11, P2RY2, PAK3, RWDD3, OR8K1, IFNGR1, DHRS9, IL1RAP, NLRP3, CYTIP, LCN2, TDRD7, C3orf38, LMNB1, LMO1, SELL, PLA2G4A, SAMD9, PSTPIP2, TOR3A, TYROBP, BCL2A1, PNPLA8, DGAT2, CSTA, WDFY3, MANSC1, ABHD5, NABP1, PLXNA1, BCL2L14, GYG1, PAFAH2, PILRA, IFT25, MELTF, KLRF1, IFRD1, RNASE6, S100A8, MTURN, SESTD1, RGS12, TMEM156, VNN2, HEATR5A, PARP14, TMOD1, CD84, CASP4, SRI, LHX9, DOCK10, SCARB2, SCFD1, UBE2D1, RFTN2, BRD10, SNX10, ADAM23, ZDHHC14, ARG2, DTX3L, ZFAND3, TOM1L1, COP1, IFIT3, CD8A, LIMS1, IL1B, ARHGAP6, CHMP7, PRDM1, TXN, PAPPA, IRAG2, CD14, TGFB2, INPP1, NMRAL1, STEAP4, SPP1, BDKRB2, H2BC14

Column: 12864_2015_1741_MOESM9_ESM.xlsx-Sheet1-Unnamed_3
Genes (305): HNMT, MTHFS, TXN, KBTBD7, IL27, ENTPD5, IL15RA, ALDH2, HERC6, TEC, RWDD3, AIG1, PLA2G4A, DDX6, BTG3, DENND11, C1QTNF12, CD46, GLB1L, PAK1, NFE2L2, VMP1, CDA, IFNAR2, TPM4, SELL, CLEC2B, VNN2, LPAR6, KPNA2, RNASE4, SCFD1, RAMP2, AK3, GPR84, PLEK, WTAP, GPR160, IL15, TPM1, SNED1, ADAM23, AVIL, GDF5, CAST, SSR1, BST2, DAPP1, PSTPIP2, CCDC33, PLAUR, B3GNT2, FES, IFIH1, ARHGAP6, DTX3L, CD8A, ZFAND5, CLIP1, ZFAND3, SGMS1, TUT7, SPMAP2L, TREX1, BCL2L14, STK17B, TMEM154, TSTD1, NIN, SMNDC1, MS4A7, MFAP1, HEATR5A, ATP6V1C1, CD14, CLEC7A, TLR2, PARP14, ZBP1, EGLN3, RGS12, MELTF, LRRC32, CYTH4, LMNB1, KIAA0232, USP18, FLT4, CYRIB, STEAP4, BCL2A1, IL13RA1, SERPING1, H2BC5, INSIG1, IRAG2, ARRDC4, TRAFD1, PTPRJ, SDHAF2, LHX9, HNRNPLL, USP15, DAAM1, P2RY1, NTF4, GSAP, ACSM4, LAMTOR3, LGALS8, INPP5F, IGSF6, CCRL2, SLC71A2, SLC25A28, NXPE3, MEMO1, DHRS9, USP25, FRG1, LY96, ABHD5, LCN2, PRDM1, ABHD2, EVI2A, NUB1, PARP11, RETREG1, ETV7, SMURF2, TAP2, ARRDC3, FAM149A, MSL3, TGM1, LAPTM4A, FCHSD2, STX11, PDXK, F2RL2, GAB2, SAMSN1, RALB, CD55, CCPG1, PRDX6, IL1RAP, SESTD1, ALPK1, CD47, VCAN, DGAT2, PSMA6, PXK, ACSL1, SNX2, CMPK2, MDN1, SAT1, SOD2, PILRA, EIF4A1, BDKRB2, LMO1, EPSTI1, NLRP3, SRPRB, NABP1, CASP1, VCPIP1, WWP1, ATAD1, DOCK10, CCR1, STAT2, TMEM70, MTO1, DUSP5, PHF11, RNASE6, TOM1L1, CITED2, RASA2, B4GALT6, AIF1, TDRD7, NCKAP1, TFEC, RANBP6, LMO2, TGFB2, MORC3, S100A12, MAPK14, KHNYN, ASAP3, ZNFX1, RIGI, SLC5A5, IFNGR1, ISG20, NFKBIA, LAMP2, CXCL16, KLHL2, TMOD1, NUMB, P2RY2, TXNIP, RSAD2, SIGLEC5, GNG11, CCNL1, PLIN3, MXD1, PLEKHM3, B4GALT5, SDCBP, WDR26, GADD45A, CHMP5, TBC1D13, TNS2, SLU7, FGL2, CREM, SCARB2, S100A8, IFIT3, KDM7A, IL1B, ARG2, NTN5, FCGR1A, IFRD1, ACSL4, SLPI, PRPF18, ANXA4, GADD45B, INPP1, PAPPA, CXCL10, ST8SIA4, FRZB, IL18, CGAS, CASP4, WDFY1, SAMD9, WDFY3, CAPN3, TNFAIP6, SPP1, KIF26B, SNX10, RNF13, RNASEL, LONRF3, LPIN2, CHMP3, CLDN3, GYG1, PTGER4, OAS1, OPTN, C4BPA, DDX60, IFT25, TYROBP, LYZ, JAK2, CD300LF, FCGR3B, BCL2L15, AKAP13, PAFAH2, HPSE, MCL1, ASRGL1, TOR3A, SRI, STAM, SH3GLB1, UBXN8, DYNC1LI2, CREBRF, CD274, CD84, LPCAT2, LIMS1, TRIML2, CASP3, DNAJA1, ADGRE1, CYTIP, BRD10, STAT5B, GNG10, GPCPD1, PHF21A, CDC16, CD180, KIF23

Column: 12864_2015_1741_MOESM2_ESM.xlsx-Sheet1-Unnamed_1
Genes (164): EIF2AK2, SYMPK, SLC4A7, KMT2C, ABCG2, PRELID3B, SLC4A1AP, MARCHF1, GORASP2, ZFP2, PHOSPHO1, ZNF26, ACADM, ZNF768, ABITRAM, PHF2, DHX9, SRSF5, ARRDC3, GMPR2, TIE1, RUBCNL, ATG4C, C3, CEP350, UBA5, ERLIN1, TAF10, TMCC2, PCED1B, VEZF1, SCRN2, ZNF2, THAP12, SPTAN1, ITM2B, ABRAXAS1, MPP3, GGT6, ATP2A3, LY6G5B, ACTR2, VIPAS39, ARHGAP25, TNFRSF4, C8orf76, AKAP8L, RGS19, RNPEPL1, WFDC2, COG7, SART1, TRNT1, PTPN22, PKN1, GIGYF2, TAOK2, CLPTM1, SAFB2, TFAP2A, FAM89B, WDR82, ZYX, HNRNPA2B1, THRA, CIZ1, RFC1, RYR2, SMC5, DNAJC7, DAZAP1, PFN1, DYNLL1, SRSF1, TIGIT, KAT7, RAD23B, SPNS1, FBXL20, CDC40, RIPOR1, BTBD9, ZBTB20, KDELR2, CDC27, IKBKB, HSD17B11, CCDC88A, PACC1, EP300, MAP4K1, IFIH1, SLC44A2, PIAS1, FHL3, RNF20, HNRNPH1, DNAJB11, TIA1, PARP9, SCMH1, BGN, INTS3, DDAH1, PTBP3, CFLAR, ARID4A, RPL6, LMBR1L, MINDY2, WDR48, GDI1, DDX46, CTHRC1, ADAM15, TSPAN12, PTP4A3, SCAF1, XAB2, DNM1L, PCCA, MTA1, TNFRSF11A, TACC3, CPSF3, COG4, CSRP1, RFX1, SHMT2, BCL3, PDE7B, CD6, YTHDC1, RESF1, RNF183, PPP1R2, MLLT6, TMEM101, MINK1, RNMT, ZBTB11, DGKZ, FNBP1L, EHBP1L1, DAAM1, TOB1, RPS12, NEK9, ZMYM1, PLPP3, SMC6, PML, SMCHD1, ITGB2, CAPZB, FNBP4, RIGI, MUC1, GK5, RPAP2, ZNF687, ELN, KTN1, IKZF2

Column: 12864_2015_1741_MOESM2_ESM.xlsx-Sheet1-Unnamed_3
Genes (114): SMCHD1, GK5, CD6, PACC1, SLC44A2, KTN1, RNF183, COG7, PTBP3, CDC40, DNAJC7, PFN1, CAPZB, EP300, WDR48, ERLIN1, SART1, ARID4A, TMCC2, SMC6, ABRAXAS1, GDI1, ATG4C, ZNF687, VIPAS39, TMEM101, TACC3, UBA5, ZBTB11, RYR2, SCAF1, PHF2, TNFRSF11A, ARHGAP25, DDX46, CPSF3, MPP3, LMBR1L, SYMPK, AKAP8L, ACADM, PCCA, NEK9, SLC4A1AP, RPAP2, PLPP3, C3, ZBTB20, ARRDC3, ADAM15, WDR82, RPS12, DYNLL1, SRSF1, PRELID3B, FNBP4, ACTR2, CSNK2B, PIAS1, DDAH1, RIPOR1, FBXL20, COG4, RIGI, ITGB2, IKBKB, HNRNPA2B1, GORASP2, DAZAP1, SLC4A7, MAP4K1, DNM1L, TSPAN12, RUBCNL, PML, ATP2A3, DGKZ, TOB1, THRA, BCL3, PARP9, RFC1, XAB2, FNBP1, ABITRAM, ABCG2, CDC27, CLPTM1, TNFRSF4, KAT7, ZYX, MINK1, LAT, SF3B4, GGT6, CCDC88A, ITM2B, CIZ1, INTS3, IFIH1, FAM89B, GMPR2, HSD17B11, PHOSPHO1, HNRNPH1, IKZF2, DAAM1, DNAJB11, RAD23B, BTBD9, ELN, BGN, SCRN2, TFAP2A

Column: 12864_2015_1741_MOESM8_ESM.xlsx-Sheet1-Unnamed_2
Genes (63): MMUT, NPPB, PCBD1, SPON2, CYB5D1, KLHL20, CEP95, GLYCTK, TLE5, MRPS12, GNG5, PPP2R5B, DYNLT3, INPPL1, ARHGAP9, AXIN1, NHERF1, ZNF830, SEC31A, ATP5F1A, COPG1, DENND5A, CSRP1, CASTOR1, GPBP1L1, CD63, FLT3LG, TMEM147, LDLRAD3, EHD1, AQP1, FKBP6, DISP1, DTX2, BRD9, ALAD, DNAAF10, POMP, NIPAL1, PLP2, ZNF655, PITPNA, THSD4, MKLN1, NOP56, TPCN1, TACC1, C3AR1, GNPAT, TNIP1, NELFCD, PSME1, MAGT1, GRM5, SKAP1, NR3C2, ERG28, YY1, ACADVL, NOTCH4, PURG, MED10, ASCC1

Column: 12864_2015_1741_MOESM3_ESM.xlsx-Sheet1-Unnamed_1
Genes (45): TIA1, TMCC2, ARID4A, GNPDA2, SPATS2, KDELR1, PPP2R1A, SLC15A3, TFAP2A, SLC4A7, IFIH1, COG7, SMC6, ARHGAP4, DGKZ, RELT, MVP, FLAD1, SERPING1, RNF31, CAPZB, TIMP1, REC8, SCAP, CLPTM1, ARSG, RAD23B, UNC13D, PARP10, KRR1, IRF5, PFKL, DENND4A, CEBPB, RYR2, TXNDC9, ITGB2, PPM1G, CSRP1, FHL3, TRAF7, CSK, EP300, MUC1, RPL6
